Paper: PMC4915563
Gene lists read by software from the paper's tables and supplementary files (Rummagene). Names were converted to human gene symbols, whatever the organism studied; row order is not kept.

Column: v1.xml-Table_2-Gene
Genes (8): AHRR, CNTNAP2, CYP1A1, EXT1, GFI1, MYO1G, RUNX1, TTC7B
